Paper: PMC11086011
Gene lists read by software from the paper's tables and supplementary files (Rummagene). Names were converted to human gene symbols, whatever the organism studied; row order is not kept.

Column: KNCL_15_2350178.nxml-Table_1-Factors
Genes (6): FUS, HNRNPH3, HNRNPK, NONO, RBM14, SFPQ
